Paper: PMC6189174
Gene lists read by software from the paper's tables and supplementary files (Rummagene). Names were converted to human gene symbols, whatever the organism studied; row order is not kept.

Column: 41467_2018_6796_MOESM6_ESM.xlsx-Gastric_cluster_2-GENEID
Caption: (TMM)-normalised and fragments per kilobase million (FPKM) values were calculated. Genes with less than **4**  Dataset 4
Genes (148): A4GNT, ACO1, ACO2, ACSL1, AKR1B10, AKR7A3, ALDH3A1, ALG3, ANKRD36C, ANXA10, AP4B1, APOA1, APOA4, ARHGEF39, ATP9B, B3GNT6, B3GNT7, BCAS1, BCS1L, CA2, CA9, CAPN8, CCM2, CFLAR, CHGA, CHGB, CLU, CPE, CTSE, CYP4F12, DDX54, DEGS2, DEPP1, DERL3, EPB41L1, EPHA2, EPHB3, ERBB2, ERN2, FMOD, FPGS, FUT9, GALE, GC, GCC2, GHRL, GKN1, GKN2, GSN, HDC, HEPACAM2, HLA-DMA, HLA-DRA, HLA-DRB1, HLA-DRB5, ID1, IFI27, IMPA1, INTS5, IQANK1, IRF1, JUP, LAMB3, LCN2, LDHD, LDLR, LIPF, LTF, MAOB, MDN1, MGAT1, MMAB, MS4A8, MUC1, MUC4, MUC5AC, MUC5B, MUC6, MUCL3, MVB12A, MYD88, NBEAL1, NECTIN2, NEUROD1, NLRC5, NR2F6, OLFM4, ORM1, OSBPL7, P3H2, PCSK1N, PDZK1IP1, PGC, PGD, PLEC, POLM, POR, PPIC, PPRC1, PSCA, PSMB9, PTPRN, PYCR1, QSOX1, RASSF1, REG1A, REG4, RHBDF1, RNPEPL1, RUVBL2, SCG5, SCGN, SDF2L1, SERPINA1, SGSH, SGSM3, SHKBP1, SLC29A2, SLC52A2, SLC5A5, SLC9A1, SMIM24, SMIM7, SMUG1, SMURF2, SNAP25, SST, SUPT6H, TAP1, TBC1D30, TESC, TFF1, TFF2, TFF3, TM4SF4, TP53I13, TPM2, TRIAP1, TSKU, TSPAN15, TTR, UBA7, UROD, VSIG2, VTN, WARS1, ZDHHC12, ZNF791

Column: 41467_2018_6796_MOESM6_ESM.xlsx-Barrett_s_cluster_8-GENEID
Caption: (TMM)-normalised and fragments per kilobase million (FPKM) values were calculated. Genes with less than **4**  Dataset 4
Genes (539): AADAC, ABCC3, ACBD5, ACOX1, ACY3, ADGRE5, ADH1A, ADH4, AGAP3, AGL, AGPAT2, AGR3, AGXT, AK4, AKR1B10, AKR1C1, AKR1C3, AKR7A2, AKR7A3, AMHR2, ANG, ANKRD46, ANO7, ANXA1, ANXA10, ANXA3, AOC1, AP2A2, APBB1IP, APP, AQP5, ARHGEF10, ARL14, ARL6IP1, ARSB, ASCL2, ATP2B1, ATRX, AURKA, B3GNT3, B3GNT6, BAIAP2L1, BCS1L, BHLHE41, BOK, BTG2, BTNL3, C12orf75, C1QTNF12, C2orf72, C4BPB, C6orf141, CA1, CA2, CALML4, CAPG, CAPN2, CAPN8, CARS1, CASP3, CASP4, CAVIN1, CBFA2T2, CC2D1B, CCDC14, CCDC170, CCDC190, CCDC78, CCNB1, CCRL2, CD44, CD55, CD59, CDC20, CDC27, CDCA7, CDH17, CDH3, CDHR2, CDHR3, CDHR4, CDHR5, CDK6, CDKN3, CDS1, CEACAM5, CEACAM6, CENPN, CENPV, CES2, CETN2, CFAP126, CFAP251, CFAP276, CFD, CHD9, CHGA, CHMP2B, CIMAP3, CKAP4, CKS2, CLCA1, CLDN18, CLDN2, CLDN3, CLIC3, CLU, CMBL, COL17A1, COLGALT1, CORO2A, CPM, CRADD, CRIP2, CRYBG2, CRYZ, CTSC, CTSE, CTSH, CTSS, CXADR, CXCR4, CYP2C18, CYP2S1, CYP3A5, CYP4B1, DAP3, DARS1, DCAF13, DDX39A, DEFA5, DEFA6, DEGS2, DEPP1, DHCR24, DIPK1A, DLL1, DMPK, DNAH10, DNAH3, DNAH5, DNAJA1, DNAJA4, DOP1B, DPCD, DPP9, DSP, DUSP3, DYRK4, EBP, EFNB1, EFTUD2, EHD2, ELP3, EMC7, EMP1, ENTPD8, EPHB2, EPHB3, ERN2, ERO1A, ERRFI1, ESD, ETS2, EZH1, F2RL1, F3, F5, FABP1, FAF1, FAHD1, FAM168A, FAM174B, FAM177B, FAM234A, FAM3B, FAM3D, FBP1, FBXL15, FERMT3, FGFRL1, FHAD1, FKBP11, FLNB, FMOD, FOXA2, FOXA3, FUCA1, FUCA2, GAB2, GABBR1, GALK2, GALM, GCG, GCNT1, GCNT3, GDPD3, GIMAP2, GLUL, GLYCTK, GNE, GPR137B, GPRIN2, GPRIN3, GRB7, GSE1, GSS, H2AC6, HBEGF, HDAC6, HEPACAM2, HES6, HEXB, HGD, HIPK2, HMGCS2, HMOX2, HOXB13, HPCAL1, HPGD, HSPB1, HSPH1, IFI27, IFI6, IFNGR1, IFT22, IGFBP7, IL1RN, IL33, IMMT, IRF1, ITGB6, ITLN1, ITPR2, JADE1, JCHAIN, JUNB, KAT6B, KATNIP, KBTBD8, KCNE3, KCNK1, KIAA1671, KLHL28, KLK1, KLK11, KLK12, KLK3, KPNA2, KRT7, KRT81, KRTCAP3, LAMC2, LAMP2, LCOR, LDLRAD1, LGI4, LGR5, LIPF, LMO4, LPAR5, LPCAT4, LRG1, LRRC23, LRRC26, LRRC46, LRRC71, LTF, LYPLA2, LYZ, M1AP, MACC1, MAGED1, MANSC1, MAP2K4, MAP2K5, MAP3K19, MBOAT1, MCM7, MCU, MISP, MLN, MLXIPL, MOGS, MPZL2, MRPL13, MRPL37, MRPL39, MRPS12, MTURN, MTX2, MUC1, MUC12, MUC13, MUC17, MUC2, MUC3A, MUC4, MUC5AC, MUC5B, MUC6, MUCL3, MYH14, MYO1C, MYORG, MYRF, MZB1, NCAPG, NCLN, NDFIP1, NDRG3, NEDD4L, NEURL1, NEUROG3, NFKB1, NFKBIA, NIT1, NMUR2, NOP16, NPDC1, NTS, NUAK2, NUDT8, NUP205, NUPR1, OAS1, OAZ2, OGT, OLFM4, OLFML3, OMG, ONECUT2, OR51E1, ORM1, P3H2, PADI2, PATZ1, PBLD, PCMT1, PCSK1, PCSK5, PCSK7, PDE4C, PDIA2, PDLIM4, PEG10, PEX11A, PGC, PHGR1, PHLDA2, PI3, PIERCE1, PLA2G2A, PLAAT3, PLAAT4, PLAC8, PLBD1, PLCL1, PLEC, PLEKHB1, PLLP, PLPP5, PLS3, PLXNB2, PNP, POLD3, POLE, POLR3K, PPCS, PPME1, PPP2R1B, PPRC1, PRKCD, PROX1, PRSS1, PRSS3, PRUNE2, PSMD2, PTTG1, PXMP4, PYCR1, RAB15, RAB26, RAB27B, RALB, RAMP1, RAP1GAP, RARB, RASD1, RASD2, RBBP4, RCC1, RDH12, REG1A, REG4, RFX6, RHBDL2, RLIM, RNASE1, RNF128, RNF24, RNF43, RNFT1, RNPEP, RP1, RPUSD3, RRP9, RSPH1, RTL10, SBDS, SDCBP2, SDCCAG8, SDR16C5, SEC24A, SELENBP1, SELENOM, SELENOT, SERPINA1, SERPINA6, SGK2, SH3PXD2A, SI, SIL1, SKIC3, SLC10A3, SLC16A1, SLC22A23, SLC25A43, SLC27A1, SLC28A2, SLC35A2, SLC35A3, SLC35A4, SLC35D1, SLC38A11, SLC38A2, SLC39A14, SLC4A11, SLC66A3, SLC67A1, SLC6A8, SLC7A1, SLC7A11, SLC9A1, SLC9D1, SLPI, SMAGP, SMIM12, SMOC2, SNTN, SOX4, SPA17, SPAG17, SPDEF, SPINK1, SPINK4, SPMIP6, SPPL2A, SPRING1, SPRR1A, SRD5A3, SST, ST6GALNAC1, STXBP1, SULT1A1, SULT1A2, SULT1B1, SULT1C2, SYN2, SYNE2, SYPL1, SYT8, TACSTD2, TAF6, TAP1, TENT5C, TEX261, TFF1, TFF2, TFF3, TFPI, TFRC, TGFB3, TGFBI, TIA1, TIMM10B, TIMP1, TIPRL, TM4SF1, TM4SF20, TM4SF4, TM6SF2, TM7SF3, TMEM190, TMEM208, TMEM38B, TMEM45B, TMTC2, TMX2, TPH1, TPMT, TPPP3, TRAF5, TREX1, TRIM28, TRIM31, TRIM4, TRIM7, TRMT2A, TRUB2, TTR, TTYH3, TUBA1B, TUBA1C, TUBB2A, UBE2J2, UNC13B, UQCRFS1, URB2, UTP25, VSIG1, WDR12, WDR41, WDR44, WDR49, WFDC2, WNK2, WNK4, WWC2, XAF1, XRCC4, ZBBX, ZBED11, ZBTB7C, ZG16, ZG16B, ZMYND10, ZNF615, ZNF697

Column: 41467_2018_6796_MOESM5_ESM.xlsx-Non-epithelial-gene_id; 41467_2018_6796_MOESM5_ESM.xlsx-Non-epithelial-external_gene_name
Caption: of oesophageal cells, as seen in a t-Distributed Stochastic Neighbor Embedding (t-SNE) plot (Fig. **3**)  Dataset 3
Genes (30): ACKR1, ADGRL4, CCDC69, CLEC14A, COL15A1, COL4A1, CYSLTR1, DERL3, FCRL5, GIMAP1, GIMAP4, GIMAP7, GNG11, IRAG2, IRF4, JCHAIN, MEI1, MZB1, PIM2, PLCG2, PLVAP, RAMP2, RASGRP3, RUNDC3B, SELE, SELP, SLAMF7, SRGN, TM4SF18, TNFRSF17

Column: 41467_2018_6796_MOESM5_ESM.xlsx-Barrett_s-type-gene_id; 41467_2018_6796_MOESM5_ESM.xlsx-Barrett_s-type-external_gene_name
Caption: of oesophageal cells, as seen in a t-Distributed Stochastic Neighbor Embedding (t-SNE) plot (Fig. **3**)  Dataset 3
Genes (21): CA1, CD55, CEACAM5, CEACAM6, CT83, CXCL1, ELF5, F5, GABRP, GPRC5A, HOXB6, KRT7, LEFTY1, MUC12, MUC17, NEB, NMUR2, PHLDA2, SOD3, TNFRSF11A, TRIM31

Column: 41467_2018_6796_MOESM5_ESM.xlsx-Enterocytes-gene_id
Caption: of oesophageal cells, as seen in a t-Distributed Stochastic Neighbor Embedding (t-SNE) plot (Fig. **3**)  Dataset 3
Genes (182): AADAC, ABCC2, ABCG2, ABCG5, ABCG8, ACAA2, ACADS, ACE2, ACSL5, ADA, ADGRG7, ADH4, ADTRP, ALDOB, ALPI, ANPEP, ANXA13, APOA1, APOA4, APOB, APOBEC1, APOC3, AQP10, AQP11, BEST4, BMP3, BST1, BTNL3, C11orf86, C1orf115, C3orf85, C8G, CA7, CASP1, CAT, CCL25, CCND2, CD36, CDHR2, CDHR5, CES2, CFAP221, CHP2, CIDEC, CLDN15, CMBL, CNN3, CPA2, CPS1, CREB3L3, CRYL1, CYBRD1, CYP2C19, CYP3A4, CYP3A7, CYP4F2, DAB1, DDC, DGAT1, DHDH, DMBT1, DNASE1, DPEP1, ENPEP, ENPP7, ERICH4, F11, FABP1, FABP2, FBP1, FOLH1, FUOM, G6PC1, GALM, GDA, GIPC2, GLS, GSTA1, GSTA2, GSTM4, GUCA2B, HEBP1, HHLA2, HMGCS2, HMOX1, HSD17B11, HSD17B2, HTR4, ISX, KHK, LCT, LGALS2, MALRD1, MAOA, MEP1A, MEP1B, MME, MOGAT2, MPP1, MS4A10, MS4A18, MTTP, MYO1A, MYRFL, NLRP6, NPC1L1, NR1H4, NR5A2, OAT, OTC, OTOP3, PBLD, PCK1, PCK2, PCSK5, PDK4, PDZK1, PEPD, PIWIL2, PKLR, PLA2G12B, PLIN2, PRAP1, PTGR1, QPRT, RBP2, REEP6, REG1A, REG3A, RNF186, S100G, SCML4, SCTR, SEMA6D, SI, SLC10A2, SLC13A2, SLC15A1, SLC16A10, SLC23A1, SLC26A3, SLC28A1, SLC2A2, SLC2A5, SLC30A10, SLC35G1, SLC39A5, SLC40A1, SLC4A7, SLC51A, SLC51B, SLC52A1, SLC5A1, SLC5A12, SLC5A9, SLC6A19, SLC7A7, SLC7A9, SMIM24, SOWAHA, SULT1A2, SULT2A1, TKFC, TM4SF20, TM4SF4, TM6SF2, TMEM253, TMEM37, TMEM82, TMPRSS15, TREH, TRPM6, TUBAL3, UGT2A3, UGT2B17, UGT2B7, UGT3A1, UNC93A, VDR, VNN1, XDH, XPNPEP2

Column: 41467_2018_6796_MOESM5_ESM.xlsx-Enterocytes-external_gene_name
Caption: of oesophageal cells, as seen in a t-Distributed Stochastic Neighbor Embedding (t-SNE) plot (Fig. **3**)  Dataset 3
Genes (182): AADAC, ABCC2, ABCG2, ABCG5, ABCG8, ACAA2, ACADS, ACE2, ACSL5, ADA, ADGRG7, ADH4, ADTRP, ALDOB, ALPI, ANPEP, ANXA13, APOA1, APOA4, APOB, APOBEC1, APOC3, AQP10, AQP11, BEST4, BMP3, BST1, BTNL3, C11orf86, C1orf115, C8G, CA7, CASP1, CAT, CCL25, CCND2, CD36, CDHR2, CDHR5, CES2, CFAP221, CHN2, CHP2, CIDEC, CLDN15, CMBL, CNN3, CPA2, CPS1, CREB3L3, CRYL1, CYBRD1, CYP2C19, CYP3A4, CYP3A7, CYP4F2, DAB1, DDC, DGAT1, DHDH, DMBT1, DNASE1, DPEP1, ENPEP, ENPP7, ERICH4, F11, FABP1, FABP2, FBP1, FOLH1, FUOM, G6PC1, GALM, GDA, GIPC2, GLS, GSTA1, GSTA2, GSTM4, GUCA2B, HEBP1, HHLA2, HMGCS2, HMOX1, HSD17B11, HSD17B2, HTR4, ISX, KHK, LCT, LGALS2, MALRD1, MAOA, MEP1A, MEP1B, MME, MOGAT2, MPP1, MS4A10, MS4A18, MTTP, MYO1A, MYRFL, NLRP6, NPC1L1, NR1H4, NR5A2, OAT, OTC, OTOP3, PBLD, PCK1, PCK2, PCSK5, PDK4, PDZK1, PEPD, PIWIL2, PKLR, PLA2G12B, PLIN2, PRAP1, PTGR1, QPRT, RBP2, REEP6, REG1A, REG3A, RNF186, S100G, SCML4, SCTR, SEMA6D, SI, SLC10A2, SLC13A2, SLC15A1, SLC16A10, SLC23A1, SLC26A3, SLC28A1, SLC2A2, SLC2A5, SLC30A10, SLC35G1, SLC39A5, SLC40A1, SLC4A7, SLC51A, SLC51B, SLC52A1, SLC5A1, SLC5A12, SLC5A9, SLC6A19, SLC7A7, SLC7A9, SMIM24, SOWAHA, SULT1A2, SULT2A1, TKFC, TM4SF20, TM4SF4, TM6SF2, TMEM253, TMEM37, TMEM82, TMPRSS15, TREH, TRPM6, TUBAL3, UGT2A3, UGT2B17, UGT2B7, UGT3A1, UNC93A, VDR, VNN1, XDH, XPNPEP2

Column: 41467_2018_6796_MOESM5_ESM.xlsx-Mucus_neck-gene_id; 41467_2018_6796_MOESM5_ESM.xlsx-Mucus_neck-external_gene_name
Caption: of oesophageal cells, as seen in a t-Distributed Stochastic Neighbor Embedding (t-SNE) plot (Fig. **3**)  Dataset 3
Genes (77): ADAM28, ALB, ALDH3A1, ANKRD29, ANKRD36C, ATP13A4, B3GNT7, B4GALNT3, BIRC3, BPIFB1, C16orf89, CA2, CA9, CAPN8, CIITA, CLDN18, CLIC3, CTSE, CXCL17, CYP2C8, DGKD, DUOX2, DUOXA2, ENTREP1, FAM20A, FBP2, FBXL13, FOLR1, FOXQ1, FUT9, GALNT6, GKN1, GKN2, HTR1B, IGFALS, IL33, KCNE2, KLF2, LAMA2, LCN2, LGALS9C, LIPF, LYPD6B, MUC1, MUC5AC, MUCL3, NR2F2, ORM2, OSBPL7, PGA3, PGA4, PGC, PIK3C2G, PLIN5, PSAPL1, PSCA, QSOX1, REC8, SCGB3A1, SERPINA4, SIDT2, SLC26A9, SLC5A5, SLC60A1, SLC9A1, SLC9A4, SOSTDC1, SPINK1, SPTSSB, SULT1C2, TESC, TFF2, UGT2B15, VSIG1, VSIG2, XYLT2, ZDHHC11

Column: 41467_2018_6796_MOESM5_ESM.xlsx-Goblet-gene_id; 41467_2018_6796_MOESM5_ESM.xlsx-Goblet-external_gene_name
Caption: of oesophageal cells, as seen in a t-Distributed Stochastic Neighbor Embedding (t-SNE) plot (Fig. **3**)  Dataset 3
Genes (69): ABCA4, ADAMTS7, AGXT, ANO7, ARHGEF10, ATOH1, B3GNT6, C3orf70, CACNA2D2, CBFA2T2, CCL24, CHRNA5, CHRNA7, CLCA1, COL16A1, CRACR2A, CREB3L1, CREB3L4, DEFA5, DEFA6, DLL1, DLL4, DMPK, DNAJC10, DYRK4, ENTPD8, F3, FRZB, GALNT5, GALNT8, GNE, GPR153, GRIP2, GSE1, GUCA2A, HES6, HPCAL1, ITLN1, ITLN2, KLK1, KLK12, KLK15, KLK3, LRRC26, MARVELD1, MUC2, NEURL1, NEUROG3, NXPE2, PRSS1, RAB15, RAB26, RAP1GAP, RASD1, RASD2, RETNLB, SERPINA1, SLC39A8, SOX4, SPDEF, SPINK4, ST6GALNAC1, TFF3, TGFBI, TMEM61, TPSG1, TSPAN13, WFDC2, ZG16

Column: 41467_2018_6796_MOESM5_ESM.xlsx-Squamous-gene_id
Caption: of oesophageal cells, as seen in a t-Distributed Stochastic Neighbor Embedding (t-SNE) plot (Fig. **3**)  Dataset 3
Genes (362): A2ML1, ABCA13, ABTB3, ADH7, ADK, ADORA2B, AHNAK2, AJUBA, AKR1C2, ALDH3B2, ALDH4A1, ALDH9A1, ALOX15B, AMOTL1, ANXA1, AOPEP, APCDD1, APOBEC3C, APOBEC3G, AQP3, ARL4C, ARL4D, ATP1B3, BAG3, BBOX1, BCL11A, BGN, BHLHE40, BICD2, BLVRA, BNC1, BST2, BTG3, C1R, C1S, CA12, CALD1, CALML3, CAPN1, CAV1, CAV2, CAVIN1, CBR3, CCDC190, CCNE2, CD109, CD44, CDC45, CDCA4, CDH3, CDK4, CERS3, CFH, CHI3L2, CLCA2, CLCA4, CLEC2B, CLEC7A, CLIP4, CNN2, COL14A1, COL7A1, COPS3, CPA4, CRABP2, CSE1L, CSRP2, CSTA, CXCL10, CXCL11, CXCL14, CXCL9, CYP11A1, CYP4B1, CYP4X1, DAPL1, DDB2, DDIAS, DEGS1, DENND2C, DHCR24, DSC2, DSC3, DSE, DSG1, DSG3, DSP, DUOX1, DUOXA1, EGFR, EHD2, EMP1, ENTPD3, EPHX3, ERAP2, FAABTP, FABP5, FAT2, FBLN1, FDXR, FEN1, FGFBP1, FKBP4, FKBP5, FLNA, FOXN1, FRMD6, FSCN1, FZD10, FZD6, GAL3ST4, GALNT14, GBP1, GBP2, GBP4, GBP5, GBP6, GGH, GINS3, GJB2, GJB3, GJB5, GJB6, GLTP, GM2A, GNA15, GNAI3, GNB4, GPC1, GPNMB, GPR15LG, GPR87, GPSM2, GRHL3, GSDMC, GSTM1, H1-1, HAPLN3, HAS3, HAT1, HERC6, HES2, HEY1, HLA-DOA, HLA-DPA1, HLA-DRB5, HMCN1, HSPB1, IDO1, IFI16, IFI44, IFI44L, IFI6, IFITM1, IGFBP6, IL20RB, INKA1, IRX4, ITPRIP, JAG1, JUP, KCNJ2, KCNK7, KCNS3, KCTD1, KLC3, KLF8, KLHDC8B, KLK10, KLK13, KLK5, KLRG2, KREMEN1, KREMEN2, KRT1, KRT13, KRT14, KRT15, KRT16, KRT17, KRT4, KRT5, KRT6A, KRT6B, KRT6C, LAMP3, LAP3, LARGE2, LDHB, LGALS7, LGALS7B, LMF2, LOX, LPAR3, LPAR6, LTB4R, LTBP2, LY6D, LY6E, LYPD3, LYPD5, MACROH2A2, MAFB, MAP3K6, MCC, MCM2, MCM3, MCM4, MCUB, MEIS1, MOXD1, MPZL2, MRC2, MSN, MTHFD1, MX1, MYC, NFE2L2, NINJ1, NIPAL4, NOTCH1, NOTCH3, NRP2, NSG1, OAS2, OGFRL1, OLFML2A, P2RY1, P2RY2, PAPPA, PARD6G, PAX9, PDLIM4, PDPN, PERP, PGD, PGM2, PINLYP, PITX1, PKMYT1, PKP1, PKP3, PLAT, PLAU, PLK2, PLP2, PLS3, PPL, PPP1R14C, PRRG4, PRXL2A, PTGS1, PTHLH, PTN, PTPN13, PTPRZ1, PYGL, QRFPR, RAB34, RAB38, RARG, RASIP1, RBP1, RDH12, RECQL, RHCG, RHOV, ROBO1, RPS6KB2, RRAD, RRM1, RTL8B, S100A2, S100A8, S100A9, SAA1, SACK1C, SACK1D, SAMHD1, SBSN, SCPEP1, SEPTIN10, SERPINB13, SERPINB3, SERPINB4, SERPINB5, SERPINE2, SERPING1, SFN, SFRP1, SGK1, SLC1A5, SLC2A1, SLC38A2, SLC39A2, SLC39A6, SLC43A3, SLC6A15, SLC7A1, SLC7A2, SLC9A9, SNAI2, SOX15, SOX7, SPINK5, SPRR1B, SRD5A1, SSBP2, ST6GAL2, ST6GALNAC2, STAT1, STING1, STOM, SULF1, SUSD4, SYPL1, SYTL1, TACSTD2, TAP1, TENT5B, TFAP2A, TFAP2C, TGM1, THBD, THOC3, THSD4, TM7SF3, TMEM109, TMEM154, TMEM237, TMEM40, TMEM43, TMEM79, TMPRSS11A, TMPRSS11D, TMTC3, TNC, TNFRSF18, TNFRSF19, TNIP3, TNS4, TP53AIP1, TP63, TPD52L1, TRIM22, TRIM29, TRIP6, TRPS1, TUBA1C, TUBB6, TUSC3, TYMP, UBE2L6, UGT1A7, VAV3, VCAM1, VSNL1, WARS1, WDHD1, ZBED2, ZNF367, ZNF750

Column: 41467_2018_6796_MOESM5_ESM.xlsx-Squamous-external_gene_name
Caption: of oesophageal cells, as seen in a t-Distributed Stochastic Neighbor Embedding (t-SNE) plot (Fig. **3**)  Dataset 3
Genes (362): A2ML1, ABCA13, ABTB3, ADH7, ADK, ADORA2B, AHNAK2, AJUBA, AKR1C2, ALDH3B2, ALDH4A1, ALDH9A1, ALOX15B, AMOTL1, ANXA1, AOPEP, APCDD1, APOBEC3C, APOBEC3G, AQP3, ARL4C, ARL4D, ATP1B3, BAG3, BBOX1, BCL11A, BGN, BHLHE40, BICD2, BLVRA, BNC1, BST2, BTG3, C1R, C1S, CA12, CALD1, CALML3, CAPN1, CAV1, CAV2, CAVIN1, CBR3, CCDC190, CCNE2, CD109, CD44, CDC45, CDCA4, CDH3, CDK4, CERS3, CFH, CHI3L2, CLCA2, CLCA4, CLEC2B, CLEC7A, CLIP4, CNN2, COL14A1, COL7A1, COPS3, CPA4, CRABP2, CSE1L, CSRP2, CSTA, CXCL10, CXCL11, CXCL14, CXCL9, CYP11A1, CYP4B1, CYP4X1, DAPL1, DDB2, DDIAS, DEGS1, DENND2C, DHCR24, DSC2, DSC3, DSE, DSG1, DSG3, DSP, DUOX1, DUOXA1, EGFR, EHD2, EMP1, ENTPD3, EPHX3, ERAP2, FAABTP, FABP5, FAT2, FBLN1, FDXR, FEN1, FGFBP1, FKBP4, FKBP5, FLNA, FOXN1, FRMD6, FSCN1, FZD10, FZD6, GAL3ST4, GALNT14, GBP1, GBP2, GBP4, GBP5, GBP6, GGH, GINS3, GJB2, GJB3, GJB5, GJB6, GLTP, GM2A, GNA15, GNAI3, GNB4, GPC1, GPNMB, GPR15LG, GPR87, GPSM2, GRHL3, GSDMC, GSTM1, H1-1, HAPLN3, HAS3, HAT1, HERC6, HES2, HEY1, HLA-DOA, HLA-DPA1, HLA-DRB5, HMCN1, HSPB1, IDO1, IFI16, IFI44, IFI44L, IFI6, IFITM1, IGFBP6, IL20RB, INKA1, IRX4, ITPRIP, JAG1, JUP, KCNJ2, KCNK7, KCNS3, KCTD1, KLC3, KLF8, KLHDC8B, KLK10, KLK13, KLK5, KLRG2, KREMEN1, KREMEN2, KRT1, KRT13, KRT14, KRT15, KRT16, KRT17, KRT4, KRT5, KRT6A, KRT6B, KRT6C, LAMP3, LAP3, LARGE2, LDHB, LGALS7, LGALS7B, LMF2, LOX, LPAR3, LPAR6, LTB4R, LTBP2, LY6D, LY6E, LYPD3, LYPD5, MACROH2A2, MAFB, MAP3K6, MCC, MCM2, MCM3, MCM4, MCUB, MEIS1, MOXD1, MPZL2, MRC2, MSN, MTHFD1, MX1, MYC, NFE2L2, NINJ1, NIPAL4, NOTCH1, NOTCH3, NRP2, NSG1, OAS2, OGFRL1, OLFML2A, P2RY1, P2RY2, PAPPA, PARD6G, PAX9, PDLIM4, PDPN, PERP, PGD, PGM2, PINLYP, PITX1, PKMYT1, PKP1, PKP3, PLAT, PLAU, PLK2, PLP2, PLS3, PPL, PPP1R14C, PRRG4, PRXL2A, PTGS1, PTHLH, PTN, PTPN13, PTPRZ1, PYGL, QRFPR, RAB34, RAB38, RARG, RASIP1, RBP1, RDH12, RECQL, RHCG, RHOV, ROBO1, RPS6KB2, RRAD, RRM1, RTL8B, S100A2, S100A8, S100A9, SAA1, SACK1C, SACK1D, SAMHD1, SBSN, SCPEP1, SERPINB13, SERPINB3, SERPINB4, SERPINB5, SERPINE2, SERPING1, SFN, SFRP1, SGK1, SLC1A5, SLC2A1, SLC38A2, SLC39A2, SLC39A6, SLC43A3, SLC6A15, SLC7A1, SLC7A2, SLC9A9, SNAI2, SOD2, SOX15, SOX7, SPINK5, SPRR1B, SRD5A1, SSBP2, ST6GAL2, ST6GALNAC2, STAT1, STING1, STOM, SULF1, SUSD4, SYPL1, SYTL1, TACSTD2, TAP1, TENT5B, TFAP2A, TFAP2C, TGM1, THBD, THOC3, THSD4, TM7SF3, TMEM109, TMEM154, TMEM237, TMEM40, TMEM43, TMEM79, TMPRSS11A, TMPRSS11D, TMTC3, TNC, TNFRSF18, TNFRSF19, TNIP3, TNS4, TP53AIP1, TP63, TPD52L1, TRIM22, TRIM29, TRIP6, TRPS1, TUBA1C, TUBB6, TUSC3, TYMP, UBE2L6, UGT1A7, VAV3, VCAM1, VSNL1, WARS1, WDHD1, ZBED2, ZNF367, ZNF750

Column: 41467_2018_6796_MOESM5_ESM.xlsx-Enteroendocrine-gene_id; 41467_2018_6796_MOESM5_ESM.xlsx-Enteroendocrine-external_gene_name
Caption: of oesophageal cells, as seen in a t-Distributed Stochastic Neighbor Embedding (t-SNE) plot (Fig. **3**)  Dataset 3
Genes (107): ABCC8, ACSL1, AMER3, ARFGEF3, ARX, BAMBI, BTBD17, C12orf75, C6orf58, CACNA1A, CACNA1H, CACNA2D1, CADPS, CDHR3, CEACAM19, CEP126, CFC1, CHGA, CHGB, COL2A1, CPB1, CRYBA2, DCX, DEPP1, DIRAS3, DISP2, ENPP1, ERO1B, ERP27, F10, F7, FEV, FGF14, GC, GFRA3, GHRL, GLP1R, GNG4, GPBAR1, GPX3, HDC, HHEX, HOPX, IGFBP3, IGSF10, INSM1, ISL1, KCNH6, KCNJ5, KCNJ6, KCNK17, KCNK3, KCTD12, KRT40, LY6H, MBOAT4, MDK, MLN, MS4A8, NEUROD1, NNMT, NTS, OLFML3, OR51E1, PAH, PAM, PAPPA2, PAX4, PCSK1, PCSK1N, PCSK2, PPP1R1A, PROX1, PTPRN, QPCT, RAB36, RAB37, RAB3B, RAB3C, RADX, RFX6, RIMBP2, RUNX1T1, SCG2, SCG3, SCG5, SCGN, SLC18A1, SLC29A4, SLC38A11, SRRM4, SST, SSTR2, SSTR5, ST18, STXBP5L, SUCNR1, TGM3, TMPRSS6, TP53I13, TPH1, TSPAN2, TTR, UNC79, VTN, VWA5B2, WNT4

Column: 41467_2018_6796_MOESM3_ESM.xlsx-duo_cells_D1-gene_id; 41467_2018_6796_MOESM3_ESM.xlsx-duo_cells_D1-external_gene_name
Caption: cells from each normal tissue type from the BO patients by gene expression (Fig. **1**)  Dataset 1
Genes (42): ABCC2, ABCG2, ACE2, AKR7A3, ALDOB, ALPI, APOA1, APOA4, APOB, APOBEC1, APOC3, AQP10, C11orf86, C1QTNF12, CA2, CDHR2, CIDEC, CYP3A4, CYP3A7, DHDH, ENPP7, HHLA2, HLA-DPB1, IL32, LCT, LIPA, MEP1B, MS4A10, MS4A18, MUC13, OTOP3, PCK1, S100G, SLC15A1, SLC26A3, SLC2A5, SLC46A1, SLC5A1, SLC5A12, TM4SF4, TMPRSS15, TREH

Column: 41467_2018_6796_MOESM3_ESM.xlsx-duo_cells_D2-gene_id; 41467_2018_6796_MOESM3_ESM.xlsx-duo_cells_D2-external_gene_name
Caption: cells from each normal tissue type from the BO patients by gene expression (Fig. **1**)  Dataset 1
Genes (54): ABCA4, ANO7, ATOH1, BCAS1, CA8, CHGA, CHGB, CLCA1, CPE, CREB3L1, CRYBA2, DLL1, DLL4, FEV, FMOD, FRZB, GC, GSN, HES6, HPCAL1, IFI6, IGFBP3, ITLN1, KCTD12, KLK1, LRRC26, MBOAT2, MUC2, NEUROD1, NPDC1, NTN4, PCSK1, PCSK1N, PCSK2, PRSS1, RAB26, RAB27A, RAP1GAP, RASD1, REG4, RETNLB, RIMBP2, RNASE1, SCG2, SCG5, SCGN, SCNN1A, SNAP25, SPINK4, ST6GALNAC1, TFF3, TPH1, TTR, ZG16

Column: 41467_2018_6796_MOESM3_ESM.xlsx-duo_cells_D3-gene_id; 41467_2018_6796_MOESM3_ESM.xlsx-duo_cells_D3-external_gene_name
Caption: cells from each normal tissue type from the BO patients by gene expression (Fig. **1**)  Dataset 1
Genes (43): AKR1C1, AQP1, BIN1, BMP3, CA7, CCL25, CDCA7, CDT1, DDX21, DKC1, DMBT1, DSG3, DUT, GINS2, HDAC11, IFITM1, MCM2, MCM7, MPZL2, MT1H, MYB, MYC, NFIA, NLE1, NOP16, NOP2, NOP56, OLFM4, PAICS, PCLAF, PRPF4, PTDSS1, REG1A, REG3A, RFC2, RGMB, SCFD2, SH3BP4, SYNCRIP, TGIF1, TRAP1, TRIM24, WEE1

Column: 41467_2018_6796_MOESM3_ESM.xlsx-duo_cells_D4-gene_id; 41467_2018_6796_MOESM3_ESM.xlsx-duo_cells_D4-external_gene_name
Caption: cells from each normal tissue type from the BO patients by gene expression (Fig. **1**)  Dataset 1
Genes (12): DERL3, FCRL5, HERPUD1, IRF4, JCHAIN, MEI1, MZB1, PIM2, RASGRP3, SLAMF7, TENT5C, TNFRSF17

Column: 41467_2018_6796_MOESM3_ESM.xlsx-gas_cells_G1-gene_id; 41467_2018_6796_MOESM3_ESM.xlsx-gas_cells_G1-external_gene_name
Caption: cells from each normal tissue type from the BO patients by gene expression (Fig. **1**)  Dataset 1
Genes (63): ACSL1, APOA1, BACE1, BAIAP3, BEX1, C12orf75, CAMK2B, CD99L2, CFC1, CHGA, CHGB, COL2A1, CPE, DEPP1, DISP2, DUSP26, ENO2, ENPP1, F10, FBXL2, FGFR1, GC, GHRL, GPX3, HEPACAM2, IL20RA, INA, KCNJ5, KCTD12, KIF1A, LY6H, MAOB, MAPK12, MBOAT4, NEUROD1, OLFML3, PCSK1, PCSK1N, PROX1, PTPRN, RAB26, RAB3B, RAPGEF4, RBP1, RFX6, RIMBP2, RTN1, SCG3, SCG5, SCGN, SERPINA1, SLCO3A1, SNAP25, SRRM4, STXBP1, TM4SF4, TMEM132C, TTR, TUSC3, UNC79, VTN, VWA5B2, WNT4

Column: 41467_2018_6796_MOESM3_ESM.xlsx-gas_cells_G2-gene_id; 41467_2018_6796_MOESM3_ESM.xlsx-gas_cells_G2-external_gene_name
Caption: cells from each normal tissue type from the BO patients by gene expression (Fig. **1**)  Dataset 1
Genes (31): ADTRP, AGR3, AKR1B10, AKR1C1, AKR1C2, ANKRD36C, ANO1, ATP2A3, CDK1, CENPM, CES2, COXFA4L3, DDX60, GKN1, GKN2, GSTA1, KLF2, KRT20, NAMPT, P3H2, PHGR1, PRC1, PSMB9, PTTG1, SDCBP2, SLC16A1, SLC5A5, SULT1B1, TFF1, UNC5B, ZNF300

Column: 41467_2018_6796_MOESM3_ESM.xlsx-gas_cells_G3-gene_id; 41467_2018_6796_MOESM3_ESM.xlsx-gas_cells_G3-external_gene_name
Caption: cells from each normal tissue type from the BO patients by gene expression (Fig. **1**)  Dataset 1
Genes (13): A4GNT, C16orf89, CYP2C8, ETV5, FMOD, LIPF, LTF, MUC6, ORM1, PCDH9, PGA3, PGA4, SLC13A3

Column: 41467_2018_6796_MOESM3_ESM.xlsx-oes_cells_O1-gene_id
Caption: cells from each normal tissue type from the BO patients by gene expression (Fig. **1**)  Dataset 1
Genes (95): ACOX2, APOBEC3C, APOBEC3G, APOL1, ATP1B3, BGN, BST2, C1R, C1S, C3, CCDC190, CDH3, CFH, CHI3L2, CLEC2B, CPE, CXADR, CXCL10, CXCL11, CXCL9, CYP11A1, CYP4X1, DKK3, EHD3, ERAP2, FBXO2, FSCN1, GBP1, GBP2, GBP4, GBP5, GLUL, GSDME, HAPLN3, HEY1, HLA-DMB, HLA-DOA, HLA-DPA1, HLA-DPB1, HLA-DQA1, HLA-DQB1, HLA-DRA, HLA-DRB1, HLA-DRB5, HLA-F, HMCN1, IDO1, IFI16, IFI44, IFI44L, IFI6, IFIT3, IFITM1, IGFBP6, KRT14, KRT17, LAMP3, LAP3, LGALS1, LGALS7, LY6E, MX1, NINJ1, OAS2, PDPN, PLAAT4, PLAT, PRXL2A, PSMB9, PTHLH, PTPRZ1, QRFPR, RBP1, SAA1, SAMHD1, SCPEP1, SERPINB3, SERPINB4, SERPINE2, SERPING1, SFRP1, SLC1A3, STAT1, SULF1, TAP1, TMPRSS11A, TNC, TNFRSF18, TNIP3, TRIM22, TYMP, UBE2L6, VCAM1, WARS1, ZC3H12A

Column: 41467_2018_6796_MOESM3_ESM.xlsx-oes_cells_O1-external_gene_name
Caption: cells from each normal tissue type from the BO patients by gene expression (Fig. **1**)  Dataset 1
Genes (96): ACOX2, APOBEC3C, APOBEC3G, APOL1, ATP1B3, BGN, BST2, C1R, C1S, C3, CCDC190, CDH3, CFH, CHI3L2, CLEC2B, CPE, CXADR, CXCL10, CXCL11, CXCL9, CYP11A1, CYP4X1, DKK3, EHD3, ERAP2, FBXO2, FSCN1, GBP1, GBP2, GBP4, GBP5, GLUL, GSDME, HAPLN3, HEY1, HLA-DMB, HLA-DOA, HLA-DPA1, HLA-DPB1, HLA-DQA1, HLA-DQB1, HLA-DRA, HLA-DRB1, HLA-DRB5, HLA-F, HMCN1, IDO1, IFI16, IFI44, IFI44L, IFI6, IFIT3, IFITM1, IGFBP6, KRT14, KRT17, LAMP3, LAP3, LGALS1, LGALS7, LY6E, MX1, NINJ1, OAS2, PDPN, PLAAT4, PLAT, PRXL2A, PSMB9, PTHLH, PTPRZ1, QRFPR, RBP1, SAA1, SAMHD1, SCPEP1, SERPINB3, SERPINB4, SERPINE2, SERPING1, SFRP1, SLC1A3, SOD2, STAT1, SULF1, TAP1, TMPRSS11A, TNC, TNFRSF18, TNIP3, TRIM22, TYMP, UBE2L6, VCAM1, WARS1, ZC3H12A

Column: 41467_2018_6796_MOESM3_ESM.xlsx-oes_cells_O2-gene_id; 41467_2018_6796_MOESM3_ESM.xlsx-oes_cells_O2-external_gene_name
Caption: cells from each normal tissue type from the BO patients by gene expression (Fig. **1**)  Dataset 1
Genes (14): A2ML1, ADH7, AKR1C2, CES1, CSTA, DSG1, KLK13, KLK5, KRT1, KRT4, KRT6C, LGALS7B, PTGS1, UGT1A7

Column: 41467_2018_6796_MOESM3_ESM.xlsx-oes_cells_O3-gene_id; 41467_2018_6796_MOESM3_ESM.xlsx-oes_cells_O3-external_gene_name
Caption: cells from each normal tissue type from the BO patients by gene expression (Fig. **1**)  Dataset 1
Genes (69): A4GNT, AKR7A3, ANPEP, ANXA10, ATP10B, CAPN5, CD55, CDH17, CEACAM5, CGN, CHP2, CLDN18, CLDN2, CMBL, COXFA4L3, CPS1, CTSE, CXCL1, CXCL2, CXCL3, DDC, DMBT1, FABP1, FBP1, GCNT3, GPA33, GPRC5A, HKDC1, HMGCS2, HNF4A, HSD17B2, HYAL1, KCNE3, KCNN4, LEFTY1, MISP, MOGAT2, MUC1, MUC13, MUC17, MUC3A, MUC5B, MUCL3, MYO1A, NMUR2, OLFM4, ONECUT2, PDE4C, PHGR1, PHLDA2, PLCE1, PLEKHS1, PPP1R12B, PRSS3, SEMA4G, SGK2, SLC28A2, SLC43A1, SLC6A19, SLC6A20, SULT1B1, SULT1C2, TJP3, TM4SF20, TMEM45B, TMPRSS2, TNFRSF11A, TRABD2A, TRIM31

Column: 41467_2018_6796_MOESM3_ESM.xlsx-oes_cells_O4-gene_id; 41467_2018_6796_MOESM3_ESM.xlsx-oes_cells_O4-external_gene_name
Caption: cells from each normal tissue type from the BO patients by gene expression (Fig. **1**)  Dataset 1
Genes (48): A2M, ACKR1, ADGRL4, APLNR, AQP1, CADPS, CD34, CDH5, CLDN5, CLEC14A, COL15A1, CYSLTR1, DLL1, ENG, ESAM, GGT5, GIMAP1, GIMAP4, GIMAP7, GNG11, HEPACAM2, HES6, ITLN1, KLK1, KLK12, MGP, MUC2, NEUROG3, PAX4, PLVAP, PROX1, PRUNE2, RAMP2, RASD1, RETNLB, RIMBP2, RUNDC3B, S1PR1, SELE, SELP, SOX4, SPINK4, TGFBI, TIMP3, TM4SF18, TMEM204, TPH1, VWF

Column: 41467_2018_6796_MOESM3_ESM.xlsx-bar_cells_B1-gene_id; 41467_2018_6796_MOESM3_ESM.xlsx-bar_cells_B1-external_gene_name
Caption: cells from each normal tissue type from the BO patients by gene expression (Fig. **1**)  Dataset 1
Genes (32): AGXT, ANO7, B3GNT6, BCAS1, CCL24, DLL1, DNAJC10, ENTPD8, FAM177B, FRZB, GALNT8, GNE, GSN, HES6, HPCAL1, ITLN1, ITLN2, KLK1, KLK15, KLK3, LRRC26, MUC2, NEURL1, NXPE4, RAP1GAP, RASD2, RNASE1, SPINK4, ST6GALNAC1, STXBP1, TPSG1, ZG16

Column: 41467_2018_6796_MOESM3_ESM.xlsx-bar_cells_B2-gene_id; 41467_2018_6796_MOESM3_ESM.xlsx-bar_cells_B2-external_gene_name
Caption: cells from each normal tissue type from the BO patients by gene expression (Fig. **1**)  Dataset 1
Genes (17): ADH4, ADRA2A, ALDH3A1, CA1, CA2, CLDN2, HSPG2, LDHD, LIPF, MT1H, NHERF4, PGC, PLAT, PSCA, SGK1, SLC6A20, TM6SF2

Column: 41467_2018_6796_MOESM3_ESM.xlsx-bar_cells_B3-gene_id; 41467_2018_6796_MOESM3_ESM.xlsx-bar_cells_B3-external_gene_name
Caption: cells from each normal tissue type from the BO patients by gene expression (Fig. **1**)  Dataset 1
Genes (62): ANLN, ARHGAP11A, ASF1B, ASPM, AURKA, AURKB, BIRC5, BUB1, BUB1B, CCNA2, CCNB1, CCNB2, CDC20, CDCA2, CDCA3, CDK1, CDKN3, CENPE, CENPW, CEP55, CKAP2L, CKS2, DLGAP5, FANCD2, H1-3, H1-5, H2AX, H4C3, HJURP, HMGB2, HMMR, IQGAP3, KIF11, KIF20B, KIF23, KIF2C, KIF4A, KNL1, KPNA2, MAD2L1, MELK, MKI67, MXD3, MYBL2, NCAPH, NDC80, NEURL1B, NUSAP1, PBK, PCLAF, PLK1, POLQ, PRC1, PTTG1, RRM2, SPAG5, SPC24, TK1, TOP2A, TPX2, TROAP, UBE2C

Column: 41467_2018_6796_MOESM3_ESM.xlsx-bar_cells_B4-gene_id
Caption: cells from each normal tissue type from the BO patients by gene expression (Fig. **1**)  Dataset 1
Genes (50): ABCC8, ANK2, CACNA1A, CCN3, CEACAM19, CHGA, CHGB, CPE, CRYBA2, ERO1B, F10, FEV, FGF14, GC, GPX3, HOPX, IL33, KCNH6, KCNK3, KIF5C, KRT40, MAP1B, MLN, MS4A8, NTS, OLFML3, OR51E1, PAM, PAX4, PCSK1N, RADX, RFX6, RGS4, RIMBP2, SCG2, SCG3, SCGN, SERPINE2, SLC18A1, SLC29A4, SSTR2, ST18, SUCNR1, TMPRSS6, TPH1, TSPAN2, TTR, TUBA1A, VTN, VWA5B2

Column: 41467_2018_6796_MOESM3_ESM.xlsx-bar_cells_B4-external_gene_name
Caption: cells from each normal tissue type from the BO patients by gene expression (Fig. **1**)  Dataset 1
Genes (49): ABCC8, ANK2, CACNA1A, CEACAM19, CHGA, CHGB, CPE, CRYBA2, ERO1B, F10, FEV, FGF14, GC, GPX3, HOPX, IL33, KCNH6, KCNK3, KIF5C, KRT40, MAP1B, MLN, MS4A8, NTS, OLFML3, OR51E1, PAM, PAX4, PCSK1N, RADX, RFX6, RGS4, RIMBP2, SCG2, SCG3, SCGN, SERPINE2, SLC18A1, SLC29A4, SSTR2, ST18, SUCNR1, TMPRSS6, TPH1, TSPAN2, TTR, TUBA1A, VTN, VWA5B2
